Paper: PMC13525491 (part 5 of 5)
Source: Rummagene, which extracts columns of genes from supplementary tables. Genes are given as human symbols even where the study used another organism, and not in the table's order.

Column: FSB2-40-e72246-s001.xlsx-Exclusively_Phosphorylated-Unnamed_1
Genes (164): CCNH, TNS4, HIVEP1, CDC42EP3, GOLGA5, LRP2, TERF1, IQGAP3, INTS10, PQBP1, DAP, SLC9A7, CAMK2D, MED13, KIF11, NCOR2, SH3PXD2A, ADAT3, QSER1, GULP1, TBC1D24, EYA3, SETDB1, CENPF, RAB3IP, RPP38, ZC3H8, ESS2, MSANTD3, TEPSIN, STX18, SMAP2, BET1L, SET, RASGRF2, MAML1, TCEAL4, DTL, ARHGAP28, ACSL3, ABL1, PTPN21, HELZ, KIAA0232, STARD13, EHD1, PTPN13, WBP1L, ZNF777, CCDC85C, CC2D1B, SAMD1, SRSF12, ZZZ3, WWC2, LATS2, SAMD4A, TCF3, SELENON, SUPT5H, NBEAL2, CTDSPL2, FOSL1, USP1, AJUBA, CLK4, TTC9, ADNP, ARHGEF10, FERMT2, RC3H1, TSC1, TNFAIP8, LYSMD2, RACGAP1, ATP10D, OTUD4, EGLN1, CDKN3, POP1, ZNHIT3, RRP36, GOLGB1, TMEM41B, NRK, USP42, SEMA3F, KIF2C, ILRUN, ERICH1, STAU2, FOXJ2, CHMP7, AHDC1, DONSON, ZNHIT6, ARID1B, NUP210, SMG7, RABL6, KNL1, HGSNAT, MAPK1, KDM3B, MAGI3, TIMELESS, SOS1, CREM, TCF7L2, UCKL1, MYO9A, EIF2B4, SGK3, GPCPD1, CERT1, SUN2, JADE1, ATP13A1, SNX18, MXRA7, CDCA7, ZFYVE16, CWF19L2, PABIR2, MEX3C, DPF2, PPP1R35, AKAP1, USF1, DNAJC9, GCOM1, PARP1, C9orf40, CDC25B, MYC, PRKAR1B, HLA-C, MED19, SDCCAG8, WDR7, POLR1F, NHSL2, PLPP6, FGFR4, HMGCR, PPM1H, GRAMD2A, SKP2, RTN3, RFFL, NUP42, KALRN, DCP2, CD46, ZNF280C, BUB1, RBM4, CC2D1A, NES, R3HDM2, UTP14A, NECTIN1, KPNA6, PARD6B

Column: FSB2-40-e72246-s001.xlsx-Exclusively_Phosphorylated-Unnamed_4
Genes (21): CHERP, NEXN, MAVS, ZNF703, CRACDL, NCCRP1, PDE4D, MB21D2, SACK1D, CDKN1B, PRKCI, SEC63, GORASP2, FMNL1, PRKCZ, STX4, LRRC8A, RING1, RCOR1, SLC4A4, LARP1B

Column: FSB2-40-e72246-s001.xlsx-Exclusively_Phosphorylated-Unnamed_7
Genes (48): TOPORS, CCDC61, H3C13, FSCN1, KDM2B, SRC, TUBA1B, VGLL1, ZMYM3, SDK1, H3C15, SMARCAL1, SOWAHC, ARHGAP24, SKAP2, DOCK1, MIB2, SENP1, CBX2, EXOSC10, H3C14, JUNB, SLC1A3, TGFBR2, EPC2, RNF31, PARP14, SUCO, MXRA8, ABLIM3, NGRN, KRT76, CYP19A1, STK26, ATG16L1, BCLAF3, PRKDC, DNAJA1, BICRA, TTC33, MIA3, RNF213, DDI2, MEA1, CHCHD3, CDKN1C, CHP1, NRIP1

Column: FSB2-40-e72246-s001.xlsx-Differential_Phophosites-Differentially_Enriched_Phosphosites_During_STB_Differentiation
Genes (51): RB1, DDX54, SH3BP1, MKI67, C6orf132, PDCD11, EPS8L1, H2AX, GSTA1, FZD6, KIAA1671, DFFA, CTNNA1, HNRNPUL2, ARID1A, SPTBN1, ARHGEF2, KRT8, SORBS1, ABCF1, INTS3, CGB3, ARID3A, TRERF1, CAP1, HMGCS1, ARHGAP35, TACC1, MAP1S, PHF8, NOP2, RANBP2, DNM1L, RREB1, CD2AP, CHD7, EPN1, BASP1, PDCD4, SP100, EPB41L2, SRRM1, YTHDC2, SYDE1, TRIM3, KIF1C, HSPB1, ARAF, DNMT1, STAT1, IWS1

Column: FSB2-40-e72246-s001.xlsx-Differential_Phophosites-Differentially_Enriched_Phosphosites_During_EVT_Differentiation
Genes (73): SPTBN1, PRKAR2A, RB1, CDC42BPA, HOOK3, LAD1, NOP2, HMGCS1, TACC1, NHSL3, SFSWAP, DNMT1, WIZ, C6orf132, TRA2A, LARP1, SLTM, RBMXL1, TTF2, SYDE1, ATXN2, AIF1L, SHROOM2, SLC2A3, AKAP12, DOT1L, DNM1L, PHF6, CHD7, OCIAD1, RTKN, PDCD11, EPB41L2, KRT8, GTF3C1, PDCD4, EZHIP, SRRM1, GPATCH8, YTHDC2, PPP1R12A, SPEN, UBE2O, EPB41L1, SRPK1, MCM3AP, INTS3, DTX3L, ZMYND8, KMT2C, NUP98, ATXN2L, PSD4, C9orf40, ZNF592, ORC6, ANLN, PPL, NPM1, JCAD, MAP1S, PALM, WDR70, BIN2, ARHGAP35, CHAMP1, DFFA, TENM3, C2CD2, NCOR1, RREB1, TMEM214, SORBS1

Column: FSB2-40-e72246-s001.xlsx-Phopsphorylated_Regulators-Phophorylated_TSC_Growth_Promoting_Proteins
Genes (64): KDM2A, PTK2, TLN1, ATF2, MYC, PUS7, NFIL3, KAT7, ARID3A, MYH9, SSB, ZNF217, GTF2I, ZFP36L1, DNM1L, SREBF2, EHMT2, CDK12, GATA2, EGFR, KMT2B, SETDB1, GATAD2A, SAFB, DOT1L, FOSL1, CEBPZ, L3MBTL2, SRF, DNTTIP1, FOSL2, YY1, PRDM2, SON, BAP1, DDX3X, EIF3H, HMGA1, HIC2, PTBP1, ZZZ3, WRAP53, TRERF1, ZFP91, SRCAP, MGA, YBX1, BPTF, NR2C1, TCF7L2, HSF1, FOXM1, GPBP1L1, BIRC6, AHCTF1, CRKL, DNMT1, NPM1, MBD1, JUND, MEF2D, CDC5L, ARID3B, FOXK2

Column: FSB2-40-e72246-s001.xlsx-Phopsphorylated_Regulators-Phophorylated_STB_Promoting_Proteins
Genes (13): GRHL1, PBRM1, RB1, DNMT1, ELAVL1, KRT8, MAPK14, HSP90AB1, PTBP1, EHMT2, TFEB, MSX2, RPTOR

Column: FSB2-40-e72246-s005.xlsx-Active_Kinases-Selectively_Active_Kinases_in_TSC
Genes (23): BUB1B, CDC42BPB, PLK1, CDK6, CDK18, PKN3, CDK4, SLK, TNIK, AURKB, BUB1, AURKA, ABL1, CDK1, TAOK3, SGK3, MAPK13, CHEK1, RPS6KA4, CHEK2, TTK, PAK6, PKMYT1

Column: FSB2-40-e72246-s005.xlsx-Active_Kinases-Selectively_Active_Kinases_in_STB
Genes (18): AKT3, ERN1, CDK2, PDPK1, CSNK2A1, CSNK2B, SGK1, CAMK2G, CSNK2A2, PIK3C2A, MARK2, BRAF, EPHB4, FYN, NEK7, CLK1, RPS6KA5, PRKCZ

Column: FSB2-40-e72246-s005.xlsx-Active_Kinases-Selectively_Active_Kinases_in_EVT
Genes (21): SRC, CDK7, PAK2, EIF2AK2, RPS6KA1, PIM1, PTK2B, MAP4K2, RIOK2, JAK1, CSF1R, MAPK12, TGFBR2, MKNK2, EIF2AK4, LYN, EPHB3, TRIO, FLT1, MAPK11, BMPR2

Column: FSB2-40-e72246-s005.xlsx-Active_Kinases-Kinases_active_in_both_TSC_and_STB
Genes (16): EIF2AK1, CDK2, MARK2, ROCK2, MAP3K8, EPHB4, TLK1, PKN2, PRKCH, MAST4, CSNK1A1, AAK1, MAP3K13, EGFR, RPS6KB2, NRK

Column: FSB2-40-e72246-s005.xlsx-Active_Kinases-Kinases_active_in_both_TSC_and_EVT
Genes (12): RPS6KA4, ATM, PRKCD, MAPK8, RPS6KA3, MAPK14, EEF2K, MAPK3, PRKAA1, MAP4K4, PLK2, IGF1R

Column: FSB2-40-e72246-s005.xlsx-Active_Kinases-Kinases_active_in_both_STB_and_EVT
Genes (11): TBK1, ERBB3, AKT1, PRKCH, ERBB2, RAF1, PRKCE, PIM3, PAK1, MKNK2, SCYL1

Column: FSB2-40-e72246-s005.xlsx-Active_Kinases-Kinases_active_in_all_three_Cell_types
Genes (18): STK17A, MAPK1, GSK3B, CSNK2A2, CSNK2A1, CSNK1E, MAPKAPK2, RPS6KB2, AKT2, NRBP1, CAMK2G, YES1, RIOK3, RPS6KB1, MAP2K4, LIMK2, MAP2K2, STK3
